Paper: PMC12188108
Source: Rummagene, which extracts columns of genes from supplementary tables. Genes are given as human symbols even where the study used another organism, and not in the table's order.

Column: SJI-102-e70039-s001.docx-3-Antigen
Genes (38): ACAN ANKS4B ARNT ENTPD1 FOXP3 GAD2 HNF4A IFNA1 IFNA10 IFNA14 IFNA16 IFNA17 IFNA2 IFNA21 IFNA4 IFNA5 IFNA6 IFNA7 IFNA8 IFNB1 IFNG IFNL1 IFNL2 IFNL3 IFNL4 IFNW1 IL17A IL17F IL22 IL36A IL6 PPARG RORC RXRA TNNC2 TXLNB USH1C VIL1
